Paper: PMC3470785 (part 10 of 18)
Gene lists read by software from the paper's tables and supplementary files (Rummagene). Names were converted to human gene symbols, whatever the organism studied; row order is not kept.

Column: NIHMS377161-supplement-14.pdf-530-MAGEA2B
Genes (19): ALG14, B3GALT6, C10orf67, C7orf33, ELMOD2, FGD2, GPR26, KIAA0825, LRRC28, NATD1, NT5E, PIKFYVE, RAB7B, RASEF, SNX21, STK32A, TAAR1, TRIM37, ZSCAN10

Column: NIHMS377161-supplement-14.pdf-531-RGNEF
Genes (25): ADIG, ARSB, BICD1, C20orf141, CEP57L1, DNAI4, DNAJA3, FGFR1OP2, GALNT18, GPNMB, LLGL2, MSRB3, NDST1, NLGN4Y, OSMR, PARP11, PPP1R21, SKIC3, SLC4A8, SMPDL3B, TLCD5, TMEM185A, TMTC4, USB1, XG

Column: NIHMS377161-supplement-14.pdf-532-SLC33A1
Genes (28): C1orf210, C6orf141, CABP4, CLDND1, COCH, COG3, DENND4A, DRAXIN, EIF4G3, ERAP2, FARP2, HELQ, HNMT, IZUMO1, MANEA, PGLS, PTGR3, SH3KBP1, SLC25A27, STXBP4, SVOPL, TIPRL, TRIM73, TRIM74, TWIST2, VPS50, ZMYND11, ZNF638

Column: NIHMS377161-supplement-14.pdf-533-FCHSD2
Genes (25): ANKRD13C, BEST1, BTG4, CEP70, CEP89, CLEC7A, CRTAP, CST9, DPYD, EPB41, HACD1, HILPDA, LYZ, MINDY3, MOXD1, NAALAD2, PDE1C, RHOF, SAR1B, TAF5L, TMEM37, TRAM2, UEVLD, ZBTB44, ZNF808

Column: NIHMS377161-supplement-14.pdf-534-SETD6
Genes (23): ATM, ATP11B, CMTM4, CYB5R3, ETFBKMT, ETV4, HNRNPDL, KCTD17, LAPTM4B, LMNA, MBLAC2, NPAS3, NUMA1, OSBPL1A, PTBP2, RNF32, RPRML, RUBCN, SRGN, SUV39H2, TET3, TGOLN2, ZNF70

Column: NIHMS377161-supplement-14.pdf-535-MGC50722
Genes (25): ADCY7, ARHGEF10, ATP8B3, B3GNT5, CALHM3, CATSPERT, CCNY, CD99L2, CDH7, CEMIP, CIDEC, CLDN19, FBLIM1, FBXO8, KLHL27, MAD2L1, NDUFA10, NLGN4X, PHTF2, RIOX2, SPATA6L, SPIRE1, SYT16, ZFP42, ZSCAN20

Column: NIHMS377161-supplement-14.pdf-536-MTHFD2L
Genes (26): ABCC4, ACOT11, ANKS6, ATP6V1B1, CCDC190, CXADR, FILIP1L, IDH1, IHO1, LPGAT1, NAGA, NEK11, NLRP12, PRIM2, PRR16, PSIP1, PTGS2, RASGRF1, SLC12A1, SNX19, SPATA6L, SYT9, TIA1, TSPEAR, USP6, ZNF843

Column: NIHMS377161-supplement-14.pdf-537-Unnamed_0
Genes (22): ANO1, ATP1A4, ATP6V0A2, BCL2L2, C1S, CALN1, CCDC181, CCSAP, CKAP5, FBXO36, FGD6, GNG12, PARD3B, PBLD, PER3, PTGFR, PTH2, RAPGEF6, RHOJ, ST3GAL3, ZNF277, ZNF575

Column: NIHMS377161-supplement-14.pdf-538-ARMC8
Genes (23): ABCB9, ADAM9, ANTXR2, ASAH1, BCL2L11, CAMTA1, CWC27, DUSP16, ETS1, FBLIM1, FMN2, IFIH1, KLF7, MED12L, NAA16, PAK6, PPP1R12B, RSRC1, SHISAL2A, SLC38A4, SNX25, SYNCRIP, UBE3C

Column: NIHMS377161-supplement-14.pdf-539-TNK2
Genes (22): APOL4, CA6, CD79B, CDC25A, CFI, CLRN1, GNG2, GNG4, KRTAP2-4, MBNL1, PIK3IP1, POSTN, PTGIR, PTPRM, PTPRS, RBM15, RTN4IP1, SCRN3, TRIB3, USP25, XRN1, ZMAT3

Column: NIHMS377161-supplement-14.pdf-540-ZFP82
Genes (15): ARPC5, ESYT2, HNRNPM, KLF6, LRRC41, LZTS2, MKS1, PACS2, PDHA1, RNF207, SAMD14, SELENOW, SRGAP1, UCHL1, ZNF385B

Column: NIHMS377161-supplement-14.pdf-541-CRTAP
Genes (17): ADAM15, B3GNT7, BTBD7, CBX3, CD55, CHADL, CRTAC1, EIF4A2, FAM120A, FBXO28, GON4L, HUNK, KDM1A, KLHDC7A, MTSS2, TCAIM, ZFYVE16

Column: NIHMS377161-supplement-14.pdf-542-MESP2
Genes (14): BICD1, DHX30, HHIP, HIF3A, IGSF3, ITFG1, MYLK4, MYRFL, NMNAT2, PRNP, RASGRF2, RPAIN, SIM1, VCPIP1

Column: NIHMS377161-supplement-14.pdf-543-003
Genes (9): CFAP91, COL1A1, IGSF10, LRRN4CL, PVR, RBMX, RPL5, SPATA13, TBC1D31

Column: NIHMS377161-supplement-14.pdf-545-C1orf187
Genes (9): ALDH1L2, CEP290, LAYN, MEI1, NT5DC2, OR2H1, RNF212, SMC3, TAF8

Column: NIHMS377161-supplement-14.pdf-546-ZBTB1
Genes (17): APOL6, CSMD2, FANCB, GABRB2, HGSNAT, ITGBL1, KIF5C, KRT37, MAMSTR, NEK8, RBM25, SLFN5, TMEM17, TPCN1, TRIM31, YEATS2, ZSCAN30

Column: NIHMS377161-supplement-14.pdf-547-BCL10
Genes (9): CFAP58, FAM161A, FERMT1, G3BP1, GTF2IRD2, LETM2, LRPPRC, ZBTB35, ZNF230

Column: NIHMS377161-supplement-14.pdf-548-SPOCD1
Genes (11): EHBP1L1, NKTR, NTRK3, PAQR3, PIKFYVE, POLH, SELENOH, SPAG17, TBC1D12, ZNF286A, ZNF496

Column: NIHMS377161-supplement-14.pdf-549-Unnamed_0
Genes (19): AFG3L2, BCL2L11, CAVIN1, CD44, CEP78, CFAP157, DNAJC3, EXOSC6, FAR1, NUDCD2, PHLDB3, PRR14L, RECK, SLC16A1, TAF11, TMED4, TTN, TXLNG, ZKSCAN1

Column: NIHMS377161-supplement-14.pdf-550-IGLV7-46
Genes (18): ANKRD24, ARHGAP29, C14orf180, DNM3, DRAXIN, EFCAB5, KDSR, MPHOSPH9, PAQR9, TMCO4, TMED4, TMEM184A, TMEM229B, TMEM72, TONSL, TSEN54, ZNF17, ZNF599

Column: NIHMS377161-supplement-14.pdf-551-Unnamed_1
Genes (14): ADAMTS5, C1orf53, EDIL3, ESYT2, FAM184A, GLMP, LRRC8C, LRTM2, MRTFB, NSMAF, PAPPA, PPM1H, ZBTB38, ZNF621

Column: NIHMS377161-supplement-14.pdf-552-Unnamed_0
Genes (14): BCL11A, CGAS, DESI2, DHX36, ELFN2, FARP2, FBXO9, IFT80, MAP3K11, MFGE8, NUP153, PHF21A, TMED5, ZNF765

Column: NIHMS377161-supplement-14.pdf-553-LOC158257
Genes (9): ALDH1L2, C21orf58, LCE1E, LYNX1, MEIS1, MPV17L, RAB6A, SKIDA1, SMCO1

Column: NIHMS377161-supplement-14.pdf-554-BHLHB9
Genes (12): ACVR2B, CCDC171, CHPT1, DDX60L, DEPDC4, FAM170B, NDST2, SPIRE1, SVEP1, TBX18, ZNF605, ZNF626

Column: NIHMS377161-supplement-14.pdf-556-FRAS1
Genes (11): AHCTF1, ARHGEF1, CCDC66, DMRTC1B, HIP1, HIVEP1, MARK1, OTUD7A, PLEKHA8, PRDX5, SPAG16

Column: NIHMS377161-supplement-14.pdf-557-CCDC123
Genes (7): ARHGAP22, CALCOCO2, KRTAP10-11, QDPR, SFT2D1, SLC17A1, SNRPN

Column: NIHMS377161-supplement-14.pdf-559-Unnamed_0
Genes (7): CFAP91, CTU2, DNAH6, KIAA1755, NRP1, SNX19, TSPAN18

Column: NIHMS377161-supplement-14.pdf-560-Unnamed_0
Genes (7): DCAF4L1, NAV3, POLE, RAD9A, TPM4, VWDE, WNK2

Column: NIHMS377161-supplement-14.pdf-561-Unnamed_0
Genes (10): ARHGEF7, CARD11, FARP1, MTHFD2L, NLRP1, PLXNA4, PROM2, RFFL, SAMD12, SSBP1

Column: NIHMS377161-supplement-14.pdf-562-CCDC88A
Genes (7): FRYL, GPD1, NCALD, NIPAL1, TCP11L2, TNRC18, ZSCAN30

Column: NIHMS377161-supplement-14.pdf-563-Unnamed_0
Genes (14): AFG1L, ERBB3, ERICH1, FCRL2, GADL1, MLLT10, MTBP, NOS1AP, PARVA, SLC25A45, SLC38A10, TBC1D8B, USP25, ZDHHC2

Column: NIHMS377161-supplement-14.pdf-566-Unnamed_0
Genes (10): AGAP4, DIP2C, DYNC2H1, DYNLRB1, ELL, FGD2, FUT6, HECTD2, IKZF1, MGST1

Column: NIHMS377161-supplement-14.pdf-569-Unnamed_1
Genes (16): ARID1B, CD74, CLN6, CTTN, DNAH1, MFGE8, OR10D3, OR13C4, OR1J2, OR1J4, OR4D1, OR5H1, PNN, PSEN1, RAC1, ZNF160

Column: NIHMS377161-supplement-14.pdf-570-Unnamed_0
Genes (17): ATRNL1, BEND6, CADPS, CAMSAP3, CHERP, CLK4, EML5, FANCD2, GALNT1, IL23A, ITPRIPL2, NBR1, SLC22A23, TRIM69, TROAP, ZNF519, ZNF568

Column: NIHMS377161-supplement-14.pdf-571-Unnamed_0
Genes (16): C11orf21, C15orf62, CDC42BPG, CYSRT1, IQGAP3, RNF213, SLC44A5, SMARCA4, SPN, SRGAP2C, TP53BP1, TTC9C, UBR2, VMP1, ZNF589, ZNF846

Column: NIHMS377161-supplement-14.pdf-572-Unnamed_0
Genes (12): C8orf74, GPBP1L1, GRIA3, INTS4, KCNIP3, PGM2L1, RAB40C, SRGAP1, STRA6, TECR, UBE3D, ZFYVE28

Column: NIHMS377161-supplement-14.pdf-573-KCNT1
Genes (11): CDH22, DACT2, EEPD1, LCN8, MDN1, NMNAT1, OSBP2, RUFY2, SCLT1, TTC3, ZNF783

Column: NIHMS377161-supplement-14.pdf-574-C12orf72
Genes (10): CCDC169, CGNL1, EFCAB13, HELB, KY, LATS1, LOXL4, LRRC8C, MYLK, UCHL5

Column: NIHMS377161-supplement-14.pdf-575-Unnamed_0
Genes (7): CYGB, DDX3Y, FHL5, KYAT1, SOX6, ZNF483, ZNF709

Column: NIHMS377161-supplement-13.pdf-6-GLIPR2
Genes (7): CSMD1, KBTBD8, LAYN, MYEOV, TENM2, TIMP2, TNFRSF10A

Column: NIHMS377161-supplement-7.pdf-2-CARS
Genes (22): CBFA2T3, CBFB, CBL, CBLB, CBLC, CCNB1IP1, CCND1, CCND2, CCND3, CD274, CD74, CD79A, CD79B, CDH1, CDH11, CDK4, CDK6, CDKN2C, CDX2, CEBPA, PDCD1LG2, RUNX1T1

Column: NIHMS377161-supplement-7.pdf-4-COL1A1
Genes (18): CCDC6, COX6C, CREB1, CREB3L1, CREB3L2, CREBBP, CRLF2, CRTC3, CTNNB1, CYLD, DAXX, DDB2, DDIT3, DDX10, DDX5, DDX6, DEK, KLF6

Column: NIHMS377161-supplement-7.pdf-5-FANCA
Genes (31): CEP43, FANCC, FANCD2, FANCE, FANCF, FANCG, FBXW7, FCGR2B, FEV, FGFR1, FGFR2, FGFR3, FH, FHIT, FIP1L1, FLI1, FLT3, FNBP1, FOXL2, FOXO1, FOXO3, FOXP1, FSTL3, FUS, GAS7, GATA1, GATA2, GATA3, GMPS, GNA11, KDSR

Column: NIHMS377161-supplement-7.pdf-6-GOPC
Genes (36): ARHGAP26, CCNB1IP1, CDC73, CLP1, FCRL4, GPC3, GPHN, H4C9, HERPUD1, HIP1, HLF, HMGA1, HMGA2, HNRNPA2B1, HOOK3, HOXA11, HOXA13, HOXA9, HOXC11, HOXC13, HOXD11, HOXD13, HRAS, HSP90AA1, HSP90AB1, IDH1, IDH2, IGK, IGL, IKZF1, IL2, IL21R, IL6ST, IRF4, MNX1, SPECC1

Column: NIHMS377161-supplement-7.pdf-7-KIT
Genes (30): AFF3, CIITA, CRTC1, KLK2, KRAS, KTN1, LASP1, LCK, LCP1, LHFPL6, LIFR, LMO1, LMO2, LPP, LYL1, MAF, MAFB, MALT1, MAML2, MAP2K4, MDM2, MDM4, MECOM, MEN1, MET, MITF, MLF1, MRTFA, SMAD4, TET1

Column: NIHMS377161-supplement-7.pdf-8-NTRK3
Genes (37): NUMA1, NUP214, NUP98, NUTM1, OLIG2, OMD, P2RY8, PAFAH1B2, PALB2, PAX3, PAX5, PAX7, PAX8, PBRM1, PBX1, PCM1, PCSK7, PDE4DIP, PDGFB, PDGFRA, PDGFRB, PER1, PHOX2B, PICALM, PIK3CA, PIK3R1, PIM1, PLAG1, PML, PMS1, PMS2, POU2AF1, POU5F1, PPARG, PPP2R1A, PRRX1, SEPTIN5

Column: NIHMS377161-supplement-7.pdf-9-PTCH
Genes (17): PTEN, PTPN11, RABEP1, RAD51B, RAF1, RALGDS, RANBP17, RAP1GDS1, RARA, RB1, RBM15, RECQL4, REL, RET, ROS1, RPL22, RPN1

Column: NIHMS377161-supplement-7.pdf-10-SS18L1
Genes (37): ABI1, FAS, HNF1A, SSX1, SSX2, SSX4, STK11, SUFU, SUZ12, SYK, TAF15, TAL1, TAL2, TCEA1, TCF12, TCF3, TCL1A, TET2, TFE3, TFEB, TFG, TFPT, TFRC, THRAP3, TLX1, TLX3, TMPRSS2, TNFAIP3, TNFRSF14, TNFRSF17, TOP1, TP53, TPM3, TPM4, TPR, TRA, TRIM24

Column: NIHMS377161-supplement-7.pdf-11-TRIP11
Genes (17): AMER1, NSD2, NSD3, TSC1, TSC2, TSHR, TTL, USP6, VHL, WAS, WIF1, WRN, WT1, XPA, XPC, ZBTB16, ZMYM2

Column: NIHMS377161-supplement-4.pdf-0-Sept6
Genes (32): A4GALT, ACOT11, ACSBG2, AKNAD1, ALAS1, ALDH5A1, ANGPTL2, ANXA8, ARHGEF11, ATP11C, B3GNT4, C1orf116, C4BPB, CACNB4, CALHM4, CARD19, CCND1, CD58, CD72, CNBD2, DBNDD2, EOGT, FAM131A, GRK2, INTS15, LRRN4, NACC2, ORAI2, PRR15L, TTPAL, TXNDC15, UTP25

Column: NIHMS377161-supplement-4.pdf-1-CDK9
Genes (29): CDSN, CDX1, CHAC1, CHCHD6, CHFR, CHRNA10, CHST11, CLDN16, CNR2, COG8, COL16A1, CRABP1, CTBP1, DEF6, DHCR7, DNAJC5B, DNASE1L2, DNASE1L3, DNMT3A, DUSP2, ELANE, EML2, ERAS, ETNK2, FBLIM1, FBXO6, FES, FEZ1, FGF2

Column: NIHMS377161-supplement-4.pdf-2-FKBP10
Genes (24): FNDC5, FOSL1, FOXL1, FYCO1, GAB1, GDF5, GIPC1, GNAT2, GNG7, GOT2, GPA33, HABP2, HBZ, HDDC3, HEYL, HMOX2, HOMER3, HOOK3, HSD17B6, IER2, IGSF9, IL1R2, IMP4, JAK2

Column: NIHMS377161-supplement-4.pdf-3-JRK
Genes (27): DELE1, KCNK4, KCTD4, KIAA0319L, KIF17, KISS1R, KRT75, LAMB1, LAX1, LGI1, MAP4K1, MBD3, MBTPS1, MMRN2, MPP3, MPST, MPZL1, MRGPRF, MRPL48, MYL5, MYO1A, NEK7, NFIX, NFS1, NOL10, NR1D2, THOC7

Column: NIHMS377161-supplement-4.pdf-4-NUP50
Genes (30): CDK14, CDK18, OAS1, OLFM2, OTC, OTOF, OVCA2, P2RY11, PAQR6, PAQR7, PARVG, PFDN2, PHB2, PHYH, PPP1CC, PPP1R9A, PRTN3, PSEN2, PSPN, PTGFRN, PTPA, PYGM, RAB15, RALBP1, RANBP1, RASL11A, RBP1, RCN1, RGS13, RGS17

Column: NIHMS377161-supplement-4.pdf-5-RHOF
Genes (30): DENND2B, ISM2, PMEPA1, RIPK1, RPL3L, RPS2, SAMD8, SCOC, SECTM1, SELENON, SERPINF1, SLC11A2, SLC12A4, SLC22A14, SLC7A5, SNUPN, SPAG6, ST6GALNAC4, STAT5A, TATDN1, TECTA, TIGD5, TIMM13, TIPE1, TLE6, TM4SF18, TMC6, TMEM43, TNS4, TOM1L1

Column: NIHMS377161-supplement-4.pdf-6-TRIP10
Genes (11): MAP3K20, TRMU, TSPAN32, TSPAN7, TSSK6, UAP1L1, UNC13D, VWF, ZNF3, ZNF511, ZNF513

Column: NIHMS377161-supplement-3.pdf-0-ATP2A1
Genes (34): ACRBP, C9orf85, CCNB1IP1, COX8C, CPSF3, DIP2C, ELOVL5, EPB41L3, HOXD3, IMPA2, KLF3, MAMLD1, MAP3K9, MEOX2, NAT9, NT5C2, PANX1, PMM2, QRFPR, RAB38, RHOC, RNASE4, RNF207, RPL36A, SLMAP, SNAP47, TAF15, TBC1D20, TNFSF12-TNFSF13, TTC8, TULP1, TXNDC5, WDR83, ZNF398

Column: NIHMS377161-supplement-3.pdf-1-UBE2S
Genes (36): ACRV1, ACTL7A, ALX4, ATP5F1D, C1D, C9orf43, CACNB3, CASP1, CCZ1B, CDR2, CUL5, EIF2S3, EPHA7, FASLG, FRA10AC1, GLRA1, GML, IL12B, KRT31, LEO1, LSM7, NDUFB10, NOXO1, PES1, PIK3CB, PLD3, PPP2R3C, PRKCA, RB1, RLN1, SETBP1, TACO1, TECR, TSPAN32, TTC9B, TULP2

Column: NIHMS377161-supplement-3.pdf-2-MSH5
Genes (36): ABCC3, ANKRD22, ARFGAP3, ASAP1, C1QA, C1orf35, CACNA1S, DGKH, DLX5, DSTN, EED, GATA4, GATAD1, HNRNPF, KIF3C, KRT20, LILRB4, MAPK8IP2, MDK, MPDU1, MPZ, MXD4, NUDT14, PABPC3, PCGF2, PGM2, PLEKHO1, PPP1R1B, SPINK4, STRA6, TRAPPC2L, TSPAN9, TXNRD2, WAS, ZFP36L2, ZNF326

Column: NIHMS377161-supplement-3.pdf-3-CABP1
Genes (38): ADAMTSL1, AMD1, APEX2, ASTN2, BRK1, BTK, C1QC, CCNB3, CD276, CDK2, CTNNA3, DNAJC15, EFCAB14, FANCF, FGG, GNPDA1, GNPTAB, H2BC26, HCLS1, HMCES, HSD17B10, IL21, KDM4C, LAMP3, MAOB, MKNK1, MYH1, NMUR1, NRDE2, PMEPA1, POLR2J, RFX5, RUNX3, THOC5, TIGD7, UBASH3A, UPRT, WNT3

Column: NIHMS377161-supplement-3.pdf-4-MGLL
Genes (40): ABL1, AFG1L, ALOXE3, ANK1, APLP2, ARFRP1, BAZ1A, BLVRA, CERT1, CMTM5, GALNS, GET1, GJD4, GSTA4, HERC5, HS3ST3B1, INKA2, LEPROTL1, MAPK11, MED13L, MEF2A, MIMS1, MTM1, NUDT9, OXGR1, PALM, PGK1, PIDD1, PNPO, PPIL3, PRDX2, PTPRA, RIGI, SFI1, SPRR2E, STK10, UPF3B, VPS13B, WDSUB1, ZNF45

Column: NIHMS377161-supplement-3.pdf-5-PODXL
Genes (38): ACBD6, APAF1, ARAP1, BANF1, BRD1, CDC42SE1, CHRM4, CHST7, DENND2B, DENND2C, DIO2, DPCD, ECH1, FAM53C, FARP1, FBLN2, GAP43, GFOD1, HOXC5, HTR2C, KRT17, KRT6C, LAMC2, LMNTD2, MCM5, MCUR1, MRM3, MRPL52, MYO9B, OLFM2, PRKAR1A, SEMA5B, SIL1, TCN1, TRIM32, TSPYL5, UBR4, USP32

Column: NIHMS377161-supplement-3.pdf-6-SERPINB5
Genes (38): ACAA2, B3GALNT2, CCDC60, CCN5, CDH1, CR2, CREBL2, DMRT2, ENDOG, FGD2, GAPDH, GORASP1, IGF2R, IRX4, KLHL25, MAP4K1, MATN3, MB21D2, MYL11, NINJ2, NSF, PMM1, PUSL1, PWWP2B, RARA, RBM17, RPS6KB1, SCML1, SLC25A47, TCEAL2, TJAP1, TLX2, TUBB2A, TWIST1, VAX1, VPS16, ZBED4, ZNF117

Column: NIHMS377161-supplement-3.pdf-7-MTDH
Genes (35): ABCB11, ADH5, AMMECR1, ANXA13, BRDT, CHD5, CMKLR1, CNIH3, EMILIN3, FGF9, GAMT, GTF2H4, HECTD2, HS6ST3, HTR2A, IL17B, IL23A, LAIR2, LGALS1, NHP2, NRROS, NXF2, PPP3CA, RAB35, RAD9B, RFXAP, SLK, SNRPA1, STARD3NL, TLK2, TMEM256, TRA2A, UBE3C, UNC5D, ZNF296

Column: NIHMS377161-supplement-3.pdf-8-TSTA3
Genes (38): ACVR1B, ALPG, ATP6V0D2, BANK1, CASQ1, CD248, CHFR, CHRNA4, CRB1, CSRP2, DLAT, ERGIC3, FRMD1, GABRR1, GARNL3, GDF11, GIMAP4, HENMT1, HGFAC, MC2R, MMP10, MRPS33, MTERF3, MVP, NOL3, NR1H2, NUCB2, PKMYT1, RAB3A, RLF, RPL34, SCUBE3, SMCO4, SND1, STARD3NL, SYAP1, TSPO, VWC2

Column: NIHMS377161-supplement-3.pdf-9-LASS4
Genes (34): ABCE1, ADGRE3, AGA, APOC1, ARSG, C18orf54, CHRNB3, DCC, DUSP4, F2, FAM217B, FOXP4, IFFO1, ISG20L2, KRT35, LRRIQ3, LTV1, MRPL44, NQO2, PPOX, PTPRJ, PXYLP1, R3HDM2, RIBC1, SNX27, TGFBI, TMUB1, TNMD, TPP1, TSC22D3, USP4, ZIM2, ZNF384, ZNF581

Column: NIHMS377161-supplement-3.pdf-10-C12orf8
Genes (36): ALX4, BCL2L10, C19orf33, CKMT1B, COMMD6, CUTA, ELOVL3, F2RL2, FRK, HAND1, HHATL, KIF27, KLHL40, LCE2C, LIN7B, MAGEA2B, MAPK6, MGP, MRPL57, MT1A, MYO18A, NMT1, PEX12, PGPEP1, RFPL3, S100A6, SHC3, SNTB2, STC1, SVBP, SYNPO2, TBC1D21, TTPAL, VPS13B, ZNF45, ZNF619

Column: NIHMS377161-supplement-3.pdf-11-FLJ32784
Genes (38): ADAMTS1, ADPRHL1, ANP32E, ATF7IP2, CALHM1, CGAS, CTXN1, CYP2E1, DEFB126, DLL1, EMP2, F11R, HMBOX1, ID4, IFNA14, ISYNA1, KIF3B, KLRG1, KRT2, LRRTM1, NAA10, NAGS, NFATC4, NT5DC1, PPME1, RNF139, RSPRY1, SPAG5, SPOUT1, STATH, STOML1, TAC3, TES, TMC8, TMEM260, TNFAIP1, WDR37, ZNF217

Column: NIHMS377161-supplement-3.pdf-12-C2orf29
Genes (37): ADPRM, ALOX12B, ATP6V1D, CBX3, CDH15, CTNNBL1, CXCL12, CYTL1, DDX41, DLX5, EP300, EPS8L3, FLT4, FXYD3, HYPK, IGFBP4, IL13RA2, ITPR2, KHDC4, KHDRBS1, MCM3AP, MTARC2, NME3, PAX9, PPEF1, PPP1R15A, RALGAPB, RMND1, RNPEPL1, SLC18A2, SOCS1, SP1, STAT1, TLL1, TNFRSF19, TPSG1, ZDHHC14

Column: NIHMS377161-supplement-3.pdf-13-KLHL9
Genes (35): ABCB6, ACOT12, ALG1, APP, CBLB, CORO7, CPZ, CSRP1, EPS8L3, EVI5, FOXN2, GATA1, GPR61, HOXA10, KDM5B, KHSRP, KRTAP9-4, LGI1, LIMK2, MYCBP, NPL, NPTX2, PARVB, PBX1, PDE1C, PDE9A, RAB39B, SAG, SERPINE2, SLC7A11, STK24, TAOK3, TPM1, TUBD1, UPP1

Column: NIHMS377161-supplement-3.pdf-14-ProSAPiP1
Genes (39): AAAS, ABHD10, ALDOB, ARHGEF7, CCDC186, CDKAL1, CHEK1, COL6A3, DIMT1, DSC2, EIF3L, FAM181A, FARP2, FUT6, GPR152, HLA-DMB, KRAS, LIMS1, NELFB, NFKBIL1, NR1H3, PTGDS, PXK, REG1B, RGS20, RUNX3, S100G, SHH, STEAP4, STT3A, STXBP1, TGFBR3, TMPRSS6, TP73, VCAN, WDR5B, XKR8, ZNF596, ZNF804A

Column: NIHMS377161-supplement-3.pdf-15-RIMS3
Genes (39): ACOT4, BOK, CENPF, CIMAP1C, CYBC1, DENND2D, DOCK1, FAM9A, GFI1B, GNS, H1-7, HADH, HHIPL2, INS, KANK4, KCNQ4, LACTB, LNX1, MTG2, MYO1C, NTRK1, NUCLEOLIN, PPP6C, PRKCSH, PRTN3, PTPRS, RBFOX2, REG3G, SERPINB8, SHISA4, SMPDL3B, STS, STYK1, TESK2, TSPAN5, UGDH, VBP1, WNT7A, ZUP1

Column: NIHMS377161-supplement-3.pdf-16-CYB561D1
Genes (39): ACAP2, ANTKMT, ARSD, ASAP1, CCDC63, CCT7, CHCHD4, CHD8, EPHB2, ESR1, FOXI1, GALR1, GSTO1, GTF2IRD2, H4C12, HSP90AB1, IRF7, KLHL28, MGAT5B, MRRF, MUC3B, OTOP3, PARP9, POLE, PPARD, PTN, RD3, RTBDN, SLC17A5, SYDE1, TCEAL4, TMED7, TTLL4, VPS33A, YBX1, ZBTB49, ZNF274, ZNF670, ZNF76

Column: NIHMS377161-supplement-3.pdf-17-SLC39A5
Genes (38): ADAMTS9, ARHGAP26, ATP6V0A1, ATP7B, CAPN1, CBR1, CCM2, CDK11A, COPB1, DOP1B, FAM89A, GAST, KCTD15, KLHL13, LILRA3, MAGED2, MAT2A, MNS1, MOSPD1, NCSTN, NDRG4, NEU4, NMNAT2, NR5A1, PLAGL1, PPFIA2, RAB9A, RAP1GDS1, REDIC1, RTKN, SATB1, SPRY1, SULT2B1, TARDBP, TRIM31, UPK2, VTI1B, WFDC10B

Column: NIHMS377161-supplement-3.pdf-18-LECT1
Genes (35): ABHD16A, ARPC1A, B3GALT2, BEX3, CDKN2A, CERS3, CHD8, CNNM4, CXADR, DNAJB11, DYNLRB2, EIF5, H1-7, HDAC4, HDGF, LILRA5, MEAF6, MIGA2, MT1F, MTCH1, NOP58, NPEPPS, NXF1, PALMD, PLA2G3, PRPF38B, RLN3, SLA2, TBC1D1, TLR8, TMEM147, VWA7, ZKSCAN8, ZNF44, ZNF624

Column: NIHMS377161-supplement-3.pdf-19-SLC25A1
Genes (34): ARF4, BAAT, BCL2L1, CDA, CDKN2D, COMMD9, CRYBB1, DDX24, DEFB129, DZIP1, GJD2, HOXD4, LARP1B, LIAS, NAP1L3, NECTIN4, NHLRC1, NXNL2, PDCD1, PLAAT2, PLAAT5, PRPF19, RAC1, RASSF1, SEPHS1, SLC1A5, SLC43A2, SPACA4, ST8SIA1, TRIM8, TTI2, TULP3, UBE3A, UPK2

Column: NIHMS377161-supplement-3.pdf-20-FUT4
Genes (39): ACOT2, ATPAF1, CDH13, CHD4, CHRNB2, CLIP3, CREB3, CRYGB, DGCR2, DLEC1, DTD2, EIF4H, EIF5A, FBXO16, ITGAM, JAKMIP2, JAZF1, LRIG1, MAGEA11, NRIP2, OXSR1, PNMA3, PTPRZ1, REG4, RHOH, RPF1, RTF2, SNX22, TIMELESS, TRAPPC6A, TRMT1L, TSC22D4, TTC14, UMPS, UQCRFS1, VANGL1, VPS37A, WNT5A, ZNF688

Column: NIHMS377161-supplement-3.pdf-21-COL9A3
Genes (37): ARSK, ATOH7, CCND1, CHST4, CPA4, CRIM1, CYB5R2, DAB1, DLG2, FKBP5, FMNL1, GPRASP2, HYAL2, IL1A, KCNMB3, LHFPL1, MAN1A1, MITF, NEIL2, NPHP3, PARD6G, PAWR, PKN1, POC1A, POMP, PSMD14, RAB24, SKP1, SLC1A4, STAG1, TAL1, TBC1D31, TJP2, TSNAXIP1, VNN1, ZNF200, ZP2

Column: NIHMS377161-supplement-3.pdf-22-SPRY1
Genes (38): AFG1L, BZW2, CCL4L2, CCND2, CFAP100, CHL1, CPSF4, CTR9, DEGS2, DHX37, EIF2B1, EPM2AIP1, FANCF, HGS, IGFBP7, INTS5, MGMT, MLLT1, NGFR, NMU, PCP4, PLK3, RPL7L1, RRS1, SBDS, SF3B1, SLC24A3, SLC25A19, SLC6A14, SLC7A10, SMPD3, SND1, SYT10, TAOK3, WDFY2, WDR31, YBX2, ZNF22

Column: NIHMS377161-supplement-3.pdf-23-PCDHGB4
Genes (39): AKAP4, ALDH1A2, CIROZ, CKS1B, DLC1, EGFL6, FBXO28, FGFRL1, GAD1, GATA6, GNAS, GPR137, H2AZ2, HSPA1A, KRTAP20-2, LAS1L, OTUD7B, PCDHGC5, PDHB, PIGZ, PKP3, PPIB, PROP1, PRPS1L1, PRRG1, PTPN22, REG3G, RNASE8, SCNN1B, SEC61G, SESN1, SLC4A5, SULT1A2, TMCO6, TMOD2, UBE2B, XIAP, ZNF3, ZNF678

Column: NIHMS377161-supplement-3.pdf-24-RNF135
Genes (37): ABCA3, ADAP1, APBA2, ATP5PD, CABP2, CCDC9, CCND1, CERS5, CHRM1, CHRM2, CPT1B, CYFIP2, FCGR3B, GPRASP3, HPSE, MECP2, MRPL54, ORM2, PAQR9, POLR2H, PPP1R3A, PROKR1, RABGGTA, RFC2, SCD, SRF, SRPK2, SRSF2, ST3GAL2, STARD5, SYTL4, TMSB10, TNFRSF1A, UBE2E3, UBL7, WFDC2, ZFX

Column: NIHMS377161-supplement-3.pdf-25-ZNF395
Genes (38): ADAMTS8, CEBPG, CHST2, CLEC4A, CSNK1G1, CYB5D2, DAB2IP, DLD, DNM3, DOLPP1, EFNB3, GCFC2, HSPA9, IL16, KCNA3, MR1, MT4, NAP1L5, PI4K2A, PLGRKT, PLIN1, PTTG2, RDX, RIC3, RNPEP, RPS6KA1, SH2D3A, SLCO1B1, SOX15, ST3GAL5, TMEM70, TNFAIP6, TNFRSF10D, TRADD, TRH, TSPAN16, TUBB8, ZNF219

Column: NIHMS377161-supplement-3.pdf-26-MYH10
Genes (39): AMACR, APOA2, AR, ARFGEF1, BCL6, BMP3, BTF3, CCNT1, CD55, CDH10, DCHS1, FBXO33, GLMN, GLP2R, IFNA17, IL13RA1, L3MBTL1, MAP3K7, MAS1L, MESP1, MMP8, MTMR1, NDUFA12, NME1, PAEP, PHYH, PIKFYVE, PLAU, PRSS55, PSG5, ROR2, SCUBE2, SNX2, STAT6, TMEM86B, TRAIP, TYRO3, VOPP1, ZC2HC1A

Column: NIHMS377161-supplement-3.pdf-27-PPP1R3B
Genes (38): ACO1, C1orf116, CANT1, CDX4, CLEC4C, CPT2, CYP46A1, CYTL1, EDAR, EIF2AK1, EPG5, GTF2H3, HDAC10, IL1RAP, IL20, IMPG2, INTS9, KCTD13, KIAA0040, MAPK8IP3, MTHFR, MYO9B, P3H4, PAXX, PEAK3, PEX6, PICALM, PPP2R2B, RASGRP3, SF3B2, SPSB2, STXBP5, SYCP3, TCF7, TCP11, TGFB1, TIE1, ZCCHC12

Column: NIHMS377161-supplement-3.pdf-28-CSMD1
Genes (38): ABCB8, AMN, C20orf141, CACNG2, CCNQ, CDKN2C, CHRNG, DLX5, DNAJC21, DUSP2, FOXK2, FRA10AC1, GALNT13, GBGT1, GDE1, GOLPH3L, HIC1, HOXD4, INPP4A, IQCC, KLK9, LAMP5, LIG3, MAGEH1, MRPS5, NFKB1, NRBF2, PPTC7, RPL38, SGCE, SLC5A2, TAF2, TCF25, TENT5C, TSN, USP25, USP38, ZNF365

Column: NIHMS377161-supplement-3.pdf-29-SESN2
Genes (39): BTG4, DPYSL2, EML4, F3, FBP2, GCN1, LGALS14, LILRA4, MAGED1, MALSU1, MANEAL, MT2A, MYOG, NEDD9, NRSN1, POLR2D, PPFIA3, SAT2, SCRT2, SIGLEC7, SLC16A14, SLC4A2, SNX1, SPATA16, ST7L, TAS2R3, TGIF2LX, TMEM59, TMPRSS3, TNFSF9, TOMM22, TPK1, USP10, YBX2, YIPF4, ZFYVE9, ZNF496, ZNF710, ZSCAN2

Column: NIHMS377161-supplement-3.pdf-30-WDR34
Genes (39): ADAMTS8, APC, ASNS, ATP6V0D2, BST2, COL1A1, CST2, DGKD, DKC1, GIMAP7, GLYR1, GPR101, INVS, ITPKB, KCNJ8, LSS, MTHFR, NID2, NOL4L, NSUN5, PLEC, PLEKHA1, POLG2, PPFIBP1, PSMC6, PTEN, R3HDML, RMDN1, RNF185, SAT2, SPANXD, ST3GAL4, STIM1, STOML2, SUB1, TFE3, TTC1, USE1, ZNF584

Column: NIHMS377161-supplement-3.pdf-31-DSCR9
Genes (38): AAK1, ARFGEF3, ATIC, BTN3A3, C10orf95, C20orf141, C21orf91, CD83, COL2A1, CORO1C, CTDSP1, CXCL10, DOK3, FOXJ1, FST, HCN2, IGF1, KRT222, LYSMD1, MELK, MESP1, NEUROD2, NKX2-5, NOP10, NOP56, NSD2, OPRK1, PDLIM4, PHLDA2, PRDM14, PYGO2, RNF220, SMARCA5, TCEA2, TMEM260, TP53AIP1, TRIP6, TSHZ1

Column: NIHMS377161-supplement-3.pdf-32-CDKN1A
Genes (36): ALDOA, AP2A2, CDC42BPB, CTAG2, DGKE, DSG1, FAM222A, G3BP2, GARIN4, GJB5, H2AC1, HINT2, IL12A, LAT2, LDHA, LETMD1, LYPLA1, PCP4, PPP1R1A, PTHLH, RBM12, RGS11, RSPH9, SCRG1, SEC63, SFT2D1, SKA1, SOX2, SPATA4, SPRING1, SURF1, SYNE3, VPS26B, WNT3A, ZBTB21, ZNF688

Column: NIHMS377161-supplement-3.pdf-33-DHRS3
Genes (40): ACP6, ANAPC5, ANP32E, AQP10, ATOH1, BCL7A, CAMKK2, CIITA, COX14, CSNK1E, DCXR, DLG5, DQX1, FLAD1, GALNT17, GNAS, HADHA, HCFC1R1, HOXA9, IL12RB2, IL2RG, IRAK1, KCNK4, LY9, MRPL12, MXRA5, NTF4, PLIN1, PPP1R17, RCC2, RGS14, STUB1, TAB2, TAF5, TMEM86A, TPSD1, TSG101, UBQLN3, ZNF175, ZNF184

Column: NIHMS377161-supplement-3.pdf-34-HOXA9
Genes (34): ADRB3, ARHGAP24, BAZ2B, BBS4, CARD8, CRISPLD1, DKK2, EYA4, FATE1, FBXO2, GATAD2B, GLUL, HOXB5, IFRD2, INSL3, ITPK1, LIPH, METTL13, NVL, OTUD7A, PDE4A, PHF2, PIGA, PPWD1, PTTG1IP, RHOB, SH3BGRL3, SPATS1, TNFRSF10C, TRAFD1, VPS45, ZCCHC10, ZNF207, ZW10

Column: NIHMS377161-supplement-3.pdf-35-CDX2
Genes (37): ANGEL1, AQP12A, ATN1, CER1, CLCN7, CSNK1E, DCAF8, DLX3, ENC1, FAM107A, FAM20B, FBXL8, FEN1, GALP, GAPDHS, GGTLC2, GPHN, LOX, MYH7, NAIP, NANS, NDUFB8, NEGR1, PDE10A, PEX13, RALY, RSAD1, SLC17A5, SPOP, TMC4, TMEM97, TSNAX, UNG, USP8, XCR1, YAP1, ZNF213

Column: NIHMS377161-supplement-3.pdf-36-PADI3
Genes (37): ABCB10, ACVR2B, AHRR, BRSK2, C1orf115, CCDC12, CCT8L2, CLEC10A, DKK2, ELF5, ERCC6, GRWD1, HS3ST1, IFFO1, ITSN1, LCAT, LIF, MGAM, MLEC, MLLT6, NCALD, OR5P3, ORMDL3, PEG10, POLE3, RPLP2, SCAND1, SELP, SERP1, SLC29A3, SLC52A3, SSH2, TMEM63A, TP53INP2, YY1AP1, ZCCHC9, ZNF512

Column: NIHMS377161-supplement-3.pdf-37-ACOXL
Genes (38): ADH1B, ALG3, ANAPC11, ANKDD1A, BSG, CDC37, CDC5L, CLEC4M, FIG4, GORAB, HARS2, HSPA2, IFI30, IL36RN, JAKMIP1, KCNMB1, KHK, LCK, LIM2, MYO1A, NDUFA11, P2RX1, PCDHB3, PHLDA2, PPDPF, PPP6R2, RNF216, SAA2, SACS, SLC13A3, SLC24A5, SOCS6, SSBP4, SSRP1, VARS1, VPS45, WFDC3, ZFAND2A

Column: NIHMS377161-supplement-3.pdf-38-ACADS
Genes (40): AKAP12, AP4S1, ARID3B, ASF1B, CAPN2, CCDC51, CLIC1, COX5B, CPNE6, EEF1A1, ETNK2, FAM50B, GATA4, GNAS, GPR15LG, GZF1, HAAO, HAND2, IFNA10, ITK, LAMB3, MACROH2A1, MCEMP1, MEX3B, MTURN, NCF2, NDUFA8, NSUN2, PACSIN2, PHTF1, PNRC1, PRAC1, PTPRG, RGS14, RPH3A, SERPINB7, SLC22A17, SLC24A3, TBATA, TREML1

Column: NIHMS377161-supplement-3.pdf-39-RHPN2
Genes (37): ACYP2, ADAMTS2, AHCTF1, BAG4, BKGD, CALM2, CD209, CMTM8, COL1A1, CRY2, CTDP1, DCAF4L2, FBXO28, FCRL4, FGD1, FGG, FSIP1, GAB1, GCSH, HBEGF, HBG1, HNRNPA3, KRT14, MALL, MED22, MUC17, PANX2, RBM18, SLC2A13, SMPDL3A, SUMO1, TRAIP, TRIM14, TRPA1, WDR36, YIF1B, ZNF22

Column: NIHMS377161-supplement-3.pdf-40-PRNP
Genes (36): AADAT, ADGRB2, AK2, ANKRD36B, APPL2, C11orf16, CCL8, CD5L, CDC20, CDC42EP2, CDK6, CLTCL1, COL11A2, CTSZ, DOCK5, EXOSC5, FUT2, GMPPB, GMPS, GRP, GTSF1L, HAX1, KATNB1, KCNK3, METTL13, NT5C1A, PHLDB3, SLC5A5, SLC5A6, TMEM79, TRIM4, VAMP4, ZIM2, ZNF35, ZNF438, ZNF551

Column: NIHMS377161-supplement-3.pdf-41-NPFF
Genes (39): ABLIM1, AFM, AP3B1, BPIFA3, CALR, CFAP91, CMTM2, CSNK1A1L, CTSZ, DVL3, FAM131A, FBXO25, FLT3LG, IPO5, KCNK16, KLHL22, LUC7L, MAGEL2, MICU1, MSR1, NAIP, NOP16, NSMCE3, PACS1, PGBD5, PLD5, PUF60, SCG2, SLC36A3, SLC4A2, SRPK1, TCAP, TCEA1, TRAPPC1, TTYH1, TUBA4A, WT1, YY2, ZBTB26

Column: NIHMS377161-supplement-3.pdf-42-FAM20A
Genes (36): C1RL, CCDC34, CDKN2B, DACH2, FGF6, FRG1, GALNT12, GOLGA8A, GPATCH2, GRIN2A, HDAC11, HSPA5, IFNA13, IL10RA, IL17RA, JPT2, KCNK9, KCNQ1, KCTD8, KDM1A, LALBA, LILRB1, LIPC, MRFAP1, MRPS34, MYL7, NFKBIE, NMNAT3, POLR1H, POLR3D, PPIC, PZP, SOCS1, SV2A, TBX19, VSTM1

Column: NIHMS377161-supplement-3.pdf-43-RB1
Genes (37): ARHGAP30, ATAD1, CDK6, CDKN1B, CEP57L1, CFAP46, CHRNE, CLIP4, COIL, COL5A1, DCTN1, DKK4, DSCC1, EPAS1, FANCB, FBXL22, GCA, IGFALS, IGFBP6, IL6, ILF3, JARID2, LSM10, MAGEA2, PARVA, PHF21B, PLCXD2, RAB38, SCAMP3, SCGB1D1, SERPINC1, SLC35E2B, SRSF7, TBC1D5, TNFRSF11A, VPS54, YME1L1

Column: NIHMS377161-supplement-3.pdf-44-ZBTB7B
Genes (40): ATM, BCL2, BMP2, CACNB2, CNDP2, CNIH4, CPA4, DDX5, DNAJB4, EMP3, ERMAP, EYA4, HERC3, HNRNPK, HNRNPR, ITPKA, KREMEN1, LIFR, MSX1, NUBP1, OTULINL, PRR7, PSMD6, PTK2, RAD9A, RFT1, RPL3L, RPSA, SLC25A40, SLC28A2, SLC35B3, SMAD1, STAC, SYT9, TSEN54, TSHZ1, TXNDC5, UFC1, YTHDC1, ZDHHC21

Column: NIHMS377161-supplement-3.pdf-45-EIF3S9
Genes (39): BTN3A1, C5, CLCN4, CMC2, CTCF, DCC, DRC7, EHD1, ENPP1, EPC1, FUT9, GCH1, GIMAP7, GNAS, IL15, IL17RD, IZUMO2, KRT71, KRT8, LAG3, LOX, MICALL2, MINPP1, PCDH20, PKP2, PPP1R10, PRXL2A, RASSF5, ROM1, RPRD1A, SLC35G1, SPOCK2, STAM2, TARBP2, TRAPPC1, TRHDE, WNT2, ZC3H7B, ZNF384

Column: NIHMS377161-supplement-3.pdf-46-LCE5A
Genes (38): ABTB2, AGBL2, ANXA1, BEND2, C9orf85, CCDC7, CD44, CDH13, CDKL5, CHEK2, CNN1, CPQ, CRBN, FGL1, FLT1, HEY2, HIPK1, HLA-DQB1, IFNA13, LCN2, LRRN4, LSP1, MACROD1, MEST, NCAPH, PUM2, RNF8, SCTR, SERTAD3, SFT2D3, SOCS2, STRAP, TTLL1, WHR1, XRCC1, ZDHHC7, ZNF41, ZNF621

Column: NIHMS377161-supplement-3.pdf-47-ZNF645
Genes (39): ATP2A3, B4GALT5, BCAP31, BPIFA1, BRD2, CACNA1D, CD164, CD63, CDK5R2, CSMD3, CYP1B1, ETF1, ETV6, FAN1, FBXL16, GABRB2, GFI1B, GLIS2, H2AX, JUN, LAMB2, MEP1B, MTAP, NMNAT1, PFN1, PGAP6, RFX4, RGSL1, RLF, SLC17A2, SPIC, TK2, TOGARAM1, UBE2T, UBE3C, ZFP36L1, ZNF638, ZNF649, ZPLD1

Column: NIHMS377161-supplement-3.pdf-48-NMU
Genes (37): ATP6V1B2, BMAL2, CALCA, CBR1, CNNM1, DAAM2, DEFB125, ELANE, FAM120B, GPSM2, GRM4, HYOU1, KIF3B, LANCL3, MED19, MED21, NSMF, NXF3, PER1, PGBD3, PGR, PTPRM, REEP1, RNF166, RPL37, RPS14, RUNDC3B, RUNX2, SEMA6C, SH3TC2, SKAP2, SLC35D4, TNK2, TREM2, TRMT2A, TUBB, ZNF416

Column: NIHMS377161-supplement-3.pdf-49-ADHFE1
Genes (39): ALG5, APOBEC3B, BLM, CASP14, CHRM4, CLASP2, CRB2, CRIP1, DDX18, DLX2, EEIG1, EIF3C, FEN1, FOXJ3, FOXRED1, ITGA7, KCNJ8, LMAN2L, LPCAT2, MAP1B, MAP3K8, MMD, NDN, OPA3, PCIF1, PSIP1, SCN1B, SLC13A4, SLC29A1, TASL, TBX20, TEKT3, TFE3, TMEM61, TNFRSF10B, WDR41, ZBTB2, ZNF267, ZNRF1

Column: NIHMS377161-supplement-3.pdf-50-FFAR3
Genes (39): ADH1A, ADSS1, ALAD, ATXN3, BLOC1S4, BMP15, C10orf95, CDX2, CEBPE, CRLS1, CXCL1, CYP2A6, DEFB129, DQX1, FOXO3, GABBR2, GPATCH1, HLTF, IGSF8, IL20RB, INSRR, KRTAP1-1, LASP1, MC4R, MMP10, NPAS4, PALS1, PCMT1, PLA2G12B, PRRG3, RBL2, RCC1L, RHBDL1, RNF114, SP110, SYNE2, UCKL1, UPK1B, ZNF449

Column: NIHMS377161-supplement-3.pdf-51-HCFC1R1
Genes (38): AIFM2, ATP7B, C6orf118, CARM1, CD28, CLEC4A, CNTNAP3, COL18A1, DLX5, DNAJC5B, FGF16, FMC1, GABRA1, GSTA3, GUCA1A, H4C16, HRG, ISLR, NELFB, NTSR2, PAFAH1B3, PCDHB8, PCLAF, POLD4, PSME4, SDCBP, SLC6A18, SMG7, SSUH2, SYNRG, SYT7, TMEM129, TMEM39B, TNFRSF25, TRIP10, UNC13B, VPS18, VSIG2

Column: NIHMS377161-supplement-3.pdf-52-MAGI1
Genes (36): ACE, AEBP1, AOX1, ATRX, BCO2, C5AR1, CEBPA, CTRL, GALNT10, GZMH, HAMP, HARS2, HM13, HMGN5, KCNK13, KCNK5, LRP1, LRRC15, LRRC57, LYAR, NABP2, NOD2, NPBWR1, OR2H1, OR7A5, PIGR, PIM1, PPIH, PTTG1IP, RGPD5, SAP18, SNURF, STMN4, TACR1, TBX3, TPTE

Column: NIHMS377161-supplement-3.pdf-53-HTRA2
Genes (40): APOA5, ARSA, ATP6V1C1, BET1, CD8A, CDH13, CHD2, CLIC3, COMMD9, DIS3, DPF2, ELMOD2, FAM53B, GJA5, HIGD1B, HMGCR, IGF2, ITGAD, MEF2B, MKX, MPPE1, MRPS16, MTRF1, MYO9A, NDUFB11, NEUROG2, PAPOLA, PCCA, PNMA2, RAB40B, RPL27A, SERPINA1, SLC71A1, SNRPN, SORT1, SST, TBC1D22B, VNN1, XRCC6, ZIM2
